Gene lists read by software from the paper's tables and supplementary files (Rummagene). Names were converted to human gene symbols, whatever the organism studied; row order is not kept.

Genes (23): MECOM, EZR, A1CF, KAT6A, SRSF3, TLX3, FEN1, MACC1, SGK1, POLQ, CLP1, CNTRL, NUP98, FAT1, KAT6B, CUX1, SF3B1, LARP4B, DEK, SBDS, MTOR, GNAQ, TET2
Column: biomedicines-12-02086.nxml-Table_6-GeneSymbol

Genes (22): KDM5A, TP53, TCL1A, KDM5C, CDH1, PRPF40B, ARHGAP35, CRLF2, CEP89, RMI2, RAD51B, KDSR, PRKCB, KAT7, DROSHA, SDHAF2, KDM6A, NCOR2, CHD2, TMSB4X, TOP1, SRSF2
Column: biomedicines-12-02086.nxml-Table_6-GeneSymbol_1

Paper: PMC11428256
